Source: Rummagene, which extracts columns of genes from supplementary tables. Genes are given as human symbols even where the study used another organism, and not in the table's order.

Genes (26): LOX, SERPINH1, PRSS23, RGS5, CCL20, PXDN, ANGPT2, SPARC, VIM, FSTL1, APLN, TGM2, BGN, MMP1, MCAM, CALCRL, SERPINB5, F2R, NRP1, ESM1, SERPINE1, TNNC2, SRPX2, LAMA4, TCF4, LGALS1
Column: v1.xml-Table_1-Gene_symbol

Paper: PMC4875769
